Paper: PMC10706743
Gene lists read by software from the paper's tables and supplementary files (Rummagene). Names were converted to human gene symbols, whatever the organism studied; row order is not kept.

Column: ijms-24-16681.nxml--Parameters
Caption: developing PEC (OR5H1, OR5T3, OR51A7, OR10J5, OR6C6), and the overexpression was protective (OR51B6, OR2AG2) (**Table 4**)  Olfactory Receptors Hazard Ratio of Preeclampsia Development. Preeclampsia hazard ratio with 95% confidence interval (CI) of loss in OR expression before 20 weeks of gestational and the risk of early preeclampsia appearance. The low expression of OR5H1, OR5T3, OR51A7, OR10J5, and OR6C6 showed an increased risk of developing PEC and the overexpression of OR51B6 and OR2AG2 was protective. The p-value was calculated with the Cox regressionOR5H1OR5T3OR51A7OR51B6OR10J5OR6C6OR2AG2
Genes (12): OR10J5, OR5B17, OR51B6, OR5T3, OR6C6, OR6C65, OR5H1, OR11G2, OR2AG2, OR2W1, OR11A1, OR51A7
